Gene lists read by software from the paper's tables and supplementary files (Rummagene). Names were converted to human gene symbols, whatever the organism studied; row order is not kept.

Genes (10): AKT1, CDKN1B, EGF, ERBB2, IGF1, INS, MYC, SHC2, SOS1, VEGFA
Column: mmr-16-03-3253.nxml--Cross_talk_gene
Caption: 10 cross talk genes involved in regulating the maximum of pathways were listed in **Table II**  Top 10 cross talk genes identified and number of involved pathwaysAKT1SOS1EGFMYCIGF1ERBB2CDKN1BSHC2VEGFAINS

Paper: PMC5547992
